Source: Rummagene, which extracts columns of genes from supplementary tables. Genes are given as human symbols even where the study used another organism, and not in the table's order.

Genes (11): DDX3X, TLR3, DDX41, RIGI, IFIH1, NOD2, DDX60, IFI16, LRRFIP1, TLR9, NLRP3
Column: sensors-15-27160.nxml--Pattern-Recognition_Receptor
Caption: There are many nucleic acid sensors in the cytoplasm and the endosome (**Table 1**)  Nucleic acid sensors involved in IFN-inducing innate immune responseTLR3TLR7/8TLR9RIG-IMDA5NOD2DDX3DDX1/21, DHX36DDX41DDX60DHX9/DHX36DAI (ZBP1)NLRP3IFI16LRRFIP1

Paper: PMC4634469
